Paper: PMC3643591
Gene lists read by software from the paper's tables and supplementary files (Rummagene). Names were converted to human gene symbols, whatever the organism studied; row order is not kept.

Column: supp_gkt178_nar-00084-n-2013-File012.xls-proteinGroups-Gene_names
Caption: Supplementary Data
Genes (2212): AAGAB AAR2 AARS1 AARSD1 AASDHPPT AASS ABAT ABCD3 ABCE1 ABCF1 ABCF2 ABCF3 ABHD10 ABHD11 ABHD14B ABI1 ABR ABRACL ACAA1 ACACA ACAD9 ACADM ACADS ACADSB ACADVL ACAT1 ACIN1 ACLY ACO2 ACOT13 ACOT7 ACOT9 ACOX1 ACSF2 ACSL1 ACSL3 ACSL4 ACSS2 ACTG1 ACTL6A ACTN1 ACTN4 ACTR10 ACTR1A ACTR1B ACTR2 ACTR3 ACY1 ADA ADAR ADD1 ADH5 ADI1 ADISSP ADK ADPGK ADSL AFDN AFG2A AFG2B AGFG1 AGK AGL AGPS AHCTF1 AHCY AHNAK AHNAK2 AHSA1 AIFM1 AIMP1 AIMP2 AIP AK1 AK2 AK3 AK4 AKAP1 AKAP12 AKR1A1 AKR1B1 AKR1C3 AKR7A2 AKT1 ALCAM ALDH18A1 ALDH1A3 ALDH2 ALDH3A2 ALDH5A1 ALDH7A1 ALDH9A1 ALDOA ALDOC ALYREF AMPD2 ANAPC4 ANAPC5 ANAPC7 ANKFY1 ANKHD1 ANKRD28 ANP32A ANP32B ANP32E ANXA1 ANXA11 ANXA3 ANXA4 ANXA5 ANXA6 AP1B1 AP1G1 AP1M1 AP1S1 AP2A1 AP2A2 AP2B1 AP2M1 AP3B1 AP3D1 AP3S1 APEH APEX1 API5 APIP APLP2 APOB APPL2 APRT AQR ARCN1 ARF4 ARF5 ARFGAP2 ARFGEF1 ARFIP1 ARFIP2 ARFRP1 ARHGAP1 ARHGAP5 ARHGDIA ARHGDIB ARHGEF1 ARHGEF16 ARHGEF2 ARHGEF28 ARHGEF7 ARL1 ARL2 ARL6 ARL8B ARMC1 ARMC10 ARMC6 ARMC9 ARPC1A ARPC1B ARPC2 ARPC3 ARPC5 ASAP2 ASB9 ASCC1 ASCC3 ASMTL ASNS ASPH ASS1 ATAD1 ATAD2 ATAD3A ATE1 ATG3 ATG7 ATIC ATL2 ATL3 ATP13A1 ATP1A1 ATP1B3 ATP2A2 ATP2B1 ATP5F1A ATP5F1B ATP5MG ATP5PB ATP5PD ATP5PO ATP6AP2 ATP6V1A ATP6V1C1 ATP6V1D ATP6V1F ATP6V1H ATPAF1 ATXN10 ATXN2L AUP1 AVL9 AXL B2M BABAM1 BAG1 BAG2 BAG5 BASP1 BAX BAZ1B BBS9 BCAP31 BCAT2 BCCIP BCKDHA BCKDHB BCL2L13 BCLAF1 BDH1 BID BIN3 BKGD BLMH BLVRA BMS1 BNIP1 BPHL BPNT1 BRAT1 BSG BTAF1 BTF3 BTF3L4 BUB3 BUD23 BUD31 BZW1 BZW2 C17orf75 C1QBP C1orf116 C6orf120 CA2 CACUL1 CACYBP CAD CALB2 CALD1 CAND1 CANX CAP1 CAPG CAPN1 CAPN2 CAPNS1 CAPRIN1 CAPZA2 CAPZB CARHSP1 CARS1 CASP1 CASP2 CASP3 CASP4 CASP6 CAV1 CAV2 CAVIN1 CBR1 CBR4 CBX1 CBX3 CBX5 CCAR1 CCAR2 CCDC43 CCDC47 CCDC88A CCDC90B CCT2 CCT3 CCT4 CCT5 CCT6A CCT7 CCT8 CD81 CD9 CDC42 CDC42BPB CDH2 CDK1 CDK2 CDK5 CDK7 CDK9 CDV3 CEBPZ CFAP20 CFAP298 CFAP36 CFL1 CFL2 CHCHD3 CHCHD4 CHCHD6 CHD2 CHD4 CHID1 CHMP1A CHMP5 CHMP7 CHORDC1 CHTOP CIAO2A CIAPIN1 CIP2A CIRBP CKAP5 CKB CLASP1 CLASP2 CLIC4 CLINT1 CLIP1 CLPTM1 CLTC CLTCL1 CMAS CMPK1 CMSS1 CNDP2 CNN2 CNN3 CNOT1 CNOT12 CNOT7 CNOT9 CNP CNPY2 COASY COG2 COG3 COG4 COG5 COG6 COG8 COMMD1 COMMD10 COMMD2 COMMD3 COMMD4 COMMD9 COMT COPA COPB1 COPB2 COPE COPG1 COPG2 COPS2 COPS3 COPS4 COPS5 COPS6 COPS7B COPS8 COPZ1 CORO1B CORO1C CORO7 COTL1 COX11 COX4I1 COX5A CPA1 CPD CPNE1 CPNE3 CPOX CPSF1 CPSF2 CPSF3 CPSF4 CPSF6 CRIP2 CRK CRTAP CRYZ CS CSDE1 CSE1L CSK CSNK1E CSNK2A1 CSNK2A2 CSNK2B CSRP1 CSRP2 CSTA CSTF3 CTAG1A CTBP1 CTBP2 CTNNA1 CTNNB1 CTNNBL1 CTNND1 CTPS1 CTR9 CTSA CTSB CTSC CTSD CTSH CUL2 CUL3 CUL4A CUL4B CUL5 CUL7 CWC22 CWF19L1 CYB5A CYB5R1 CYB5R3 CYCS CYFIP1 CYFIP2 CYP51A1 CYRIB CZIB DAP3 DARS2 DAZAP1 DBI DBN1 DBNL DBT DCAF1 DCAF7 DCAKD DCK DCPH1 DCTD DCTN2 DCTN3 DCTN5 DCTPP1 DCUN1D1 DDAH1 DDAH2 DDB1 DDOST DDRGK1 DDX10 DDX17 DDX18 DDX21 DDX23 DDX42 DDX46 DDX47 DDX5 DDX52 DDX54 DECR1 DEK DENR DERA DFFA DGKA DHCR7 DHFR DHODH DHPS DHRS3 DHRS7 DHRS7B DHTKD1 DHX16 DHX29 DHX30 DHX36 DHX38 DHX57 DHX9 DIAPH1 DICER1 DIMT1 DIS3 DKC1 DLAT DLD DLG1 DLST DMAC2L DNAAF10 DNAAF5 DNAJA1 DNAJA2 DNAJA3 DNAJB1 DNAJB11 DNAJB4 DNAJC10 DNAJC13 DNAJC17 DNAJC7 DNM1L DNM2 DNMT1 DNPEP DOCK5 DOCK7 DOP1B DPH5 DPM1 DPP3 DPP9 DPYSL2 DPYSL3 DRAP1 DRG1 DRG2 DSP DST DSTN DTX3L DTYMK DUSP3 DUT DYNC1H1 DYNC1I2 DYNC1LI1 DYNC1LI2 DYNC2H1 EBNA1BP2 ECHDC1 ECI2 ECPAS EDC4 EEF1B2 EEF1D EEF1E1 EEF1G EEFSEC EFHD2 EFR3A EFTUD2 EGFR EHBP1 EHBP1L1 EHD1 EHD2 EIF1AD EIF2A EIF2AK2 EIF2AK4 EIF2B1 EIF2B2 EIF2B3 EIF2B4 EIF2B5 EIF2S1 EIF3A EIF3B EIF3D EIF3E EIF3F EIF3I EIF3J EIF3K EIF3M EIF4A1 EIF4A2 EIF4A3 EIF4E EIF4E2 EIF4G1 EIF4G2 EIF4G3 EIF4H EIF5 EIF6 ELAC2 ELAVL1 ELOB ELOVL1 ELP1 EMC1 EMC2 EMC3 EMG1 ENO1 ENOPH1 EPCAM EPG5 EPHX1 EPPK1 EPS8 EPS8L2 ERAL1 ERAP1 ERAP2 ERBIN ERC1 ERCC2 ERCC6L ERGIC1 ERLEC1 ERLIN1 ERLIN2 ERO1A ERP29 ESD ESRP1 ESYT1 ESYT2 ETF1 ETFA ETFB ETFDH EXOC1 EXOC3 EXOC4 EXOC7 EXOSC2 EXOSC3 EXOSC9 EZR F11R F3 FABP5 FAF1 FAHD1 FAM114A2 FAM120A FAM162A FAM169A FAM3C FAM50A FAM91A1 FANCI FARSA FARSB FAS FASTKD2 FASTKD4 FBXL18 FBXO4 FBXO7 FCF1 FDFT1 FDPS FDXR FECH FEN1 FERMT2 FH FHIP2A FHL1 FHL2 FHOD1 FIBP FKBP10 FKBP11 FKBP15 FKBP1A FKBP2 FKBP4 FKBP5 FKBP8 FLII FLNA FLNB FLNC FLOT1 FLOT2 FN3KRP FNDC3A FNDC3B FNTA FOXK1 FRYL FSCN1 FTH1 FTO FTSJ1 FTSJ3 FUBP1 FUBP3 FUS FXR1 FYCO1 G3BP1 G3BP2 G6PD GAK GALE GALK1 GALK2 GALM GALNT2 GALNT3 GAMT GANAB GAPDH GAPVD1 GAR1 GART GATD1 GATD3 GBA1 GBE1 GCA GCAT GCC2 GDI1 GDI2 GDPD1 GET4 GFM1 GFM2 GFPT1 GFUS GGCT GGH GIGYF2 GIPC1 GIT1 GLB1 GLG1 GLMN GLO1 GLOD4 GLTP GMDS GMIP GMPPA GMPR2 GMPS GNAI2 GNAI3 GNAQ GNAS GNB1 GNB2 GNE GNL1 GNL2 GNL3 GNPAT GNPDA1 GNPDA2 GNPNAT1 GOLGA2 GOLGA3 GOLGA4 GOLGB1 GOLPH3 GORASP2 GOT1 GOT2 GPD1L GPD2 GPI GPRC5A GPS1 GPX1 GPX4 GPX8 GRB2 GRHPR GRSF1 GSDME GSK3B GSN GSPT1 GSR GSS GSTK1 GSTO1 GSTP1 GSTT1 GSTZ1 GTF2B GTF2E2 GTF2H1 GTF2I GTF3C3 GTF3C4 GTPBP1 GTPBP10 GTPBP4 GYS1 H1-2 HACD3 HACL2 HADH HADHA HADHB HARS1 HAT1 HAUS2 HAUS3 HBS1L HCFC1 HDAC1 HDAC2 HDDC2 HDGF HDHD2 HDHD5 HDLBP HEATR1 HEATR3 HEATR5A HEATR5B HECTD1 HEMK2 HERC4 HEXB HGS HIBADH HIBCH HIF1AN HIGD1A HINT1 HIP1 HK1 HK2 HLA-A HLTF HM13 HMBS HMCES HMGB1 HMGB2 HMGB3 HMGCL HMGCS1 HMOX2 HNRNPA2B1 HNRNPA3 HNRNPAB HNRNPD HNRNPH1 HNRNPH3 HNRNPK HNRNPL HNRNPLL HNRNPM HNRNPR HNRNPU HNRNPUL1 HP1BP3 HPF1 HSD17B10 HSD17B11 HSD17B12 HSD17B4 HSDL2 HSP90AA1 HSP90AB1 HSP90B1 HSPA4L HSPA8 HSPA9 HSPB1 HSPBP1 HSPD1 HSPE1 HSPH1 HUWE1 HYOU1 IAH1 IARS1 IARS2 IDE IDH1 IDH2 IDH3A IDH3B IDH3G IDI1 IFT25 IGF2BP1 IGF2BP3 IKBIP IL18 IL1RN ILF3 ILK IMMT IMP4 IMPA1 IMPDH1 IMPDH2 INA INF2 INPP1 INPP4B INPPL1 INTS14 INTS3 INTS9 IPO11 IPO4 IPO5 IPO7 IPO8 IQGAP1 IQGAP3 IRF6 ISOC1 ISOC2 ISYNA1 ITGA2 ITGA3 ITGA6 ITGAV ITGB1 ITGB4 ITGB5 ITM2B ITPA ITPK1 ITSN2 IVD IWS1 JUP KARS1 KCTD12 KDELR2 KDM1A KDM3B KHDRBS1 KIDINS220 KIF15 KIF1B KIF4A KIF5B KLHDC4 KNTC1 KPNA1 KPNA2 KPNA3 KPNA4 KPNA6 KPNB1 KRR1 KRT18 KTN1 KYAT3 KYNU L2HGDH L3HYPDH LAMB1 LAMP1 LAMP2 LAMTOR1 LAMTOR3 LANCL1 LAP3 LARP1 LARP4 LARP7 LARS1 LARS2 LAS1L LASP1 LCN2 LDHA LDHB LETM1 LGALS1 LGALS3 LIG1 LIMS1 LIN7C LIPE LMAN2 LMAN2L LMNA LMNB1 LMNB2 LNPEP LONP1 LPP LRBA LRPPRC LRRC1 LRRC20 LRRC57 LRRC59 LRRFIP1 LRSAM1 LSM1 LSM12 LTA4H LTN1 LUC7L LUC7L2 LUC7L3 LYPLA1 LYPLAL1 LZIC LZTFL1 MACF1 MAD1L1 MAGEA10 MAGEA4 MAGED2 MALT1 MANF MAP1S MAP2K1 MAP2K2 MAP2K3 MAP2K4 MAP2K6 MAP3K4 MAP4 MAPK1 MAPK13 MAPRE3 MAT2A MAT2B MATR3 MBD3 MBNL1 MCAT MCCC1 MCCC2 MCM2 MCM3 MCM4 MCM5 MCM7 MCMBP MCTS1 MCU MDC1 MDH1 MDH2 MDN1 ME1 ME2 MEAK7 MECR MED24 METAP1 METAP2 METTL1 METTL13 METTL15 MGST1 MICAL1 MICU1 MICU2 MIF4GD MIOS MLEC MLH1 MLST8 MMAB MMS19 MOB4 MON2 MORF4L1 MOV10 MPDU1 MPHOSPH10 MPI MPRIP MPST MRE11 MRI1 MROH1 MRPL1 MRPL10 MRPL11 MRPL13 MRPL15 MRPL16 MRPL19 MRPL20 MRPL21 MRPL22 MRPL28 MRPL3 MRPL37 MRPL38 MRPL39 MRPL4 MRPL40 MRPL45 MRPL47 MRPL9 MRPS17 MRPS18B MRPS22 MRPS23 MRPS25 MRPS27 MRPS28 MRPS35 MRPS7 MRPS9 MRRF MSH2 MSH6 MSI2 MSRA MSRB3 MTA1 MTAP MTCH1 MTCH2 MTDH MTG1 MTHFD1 MTHFD1L MTHFD2 MTOR MTPN MTREX MTX1 MTX2 MVB12A MVD MVK MVP MYBBP1A MYD88 MYG1 MYH10 MYH14 MYH9 MYL6 MYO18A MYO1B MYO1C MYO1D MYO1E MYO5A MYO6 MYO9B MYOF NAA10 NAA15 NAA25 NAA50 NACA NADK2 NADSYN1 NAE1 NAF1 NAGK NANS NAP1L1 NAPG NARS1 NARS2 NASP NAT10 NAXE NCAPD2 NCAPD3 NCAPG NCAPH NCBP1 NCDN NCEH1 NCK1 NCKAP1 NCLN NCSTN NDRG1 NDRG3 NDUFA10 NDUFA11 NDUFA8 NDUFA9 NDUFAB1 NDUFAF7 NDUFB10 NDUFB9 NDUFS1 NDUFS2 NDUFS3 NDUFV1 NDUFV2 NEB NEDD4 NEK6 NEK9 NELFCD NELFE NF1 NFS1 NFU1 NHLRC2 NHP2 NIBAN2 NIF3L1 NIFK NIP7 NIPBL NIPSNAP1 NIPSNAP2 NIT1 NIT2 NLN NMRAL1 NMT1 NNMT NNT NOB1 NOC3L NOL10 NOL11 NONO NOP14 NOP16 NOP2 NOP58 NPC1 NPC2 NPEPL1 NPEPPS NPLOC4 NPM1 NQO1 NQO2 NRBP1 NRDC NSDHL NSF NSFL1C NSUN2 NT5C NT5C2 NT5C3A NT5DC1 NT5E NTMT1 NUB1 NUBP1 NUBPL NUCLEOLIN NUDCD1 NUDT1 NUDT16 NUDT16L1 NUDT21 NUDT5 NUDT9 NUMA1 NUP107 NUP133 NUP153 NUP155 NUP160 NUP188 NUP205 NUP210 NUP214 NUP37 NUP54 NUP58 NUP85 NUP88 NUP93 NUP98 NUTF2 NXN OAS3 OAT OCIAD1 OGA OGDH OGFOD1 OGT OLA1 OPA1 ORC3 OSBP OSBPL1A OSBPL3 OSBPL8 OTUB1 OTUD6B OXA1L OXCT1 OXSM OXSR1 P3H1 P4HA1 P4HB PA2G4 PABPC1 PABPC4 PAF1 PAFAH1B1 PAFAH1B2 PAICS PAIP1 PAK2 PALS1 PANK1 PARN PARP1 PARP14 PARP9 PARVA PAXBP1 PBDC1 PBK PC PCCB PCID2 PCK2 PCMT1 PCYOX1 PCYT1A PCYT2 PDAP1 PDCD10 PDCD6 PDCD6IP PDCL3 PDE12 PDHA1 PDHB PDHX PDIA3 PDIA6 PDP1 PDPR PDS5A PDS5B PDSS2 PDXDC1 PDXK PEA15 PELP1 PEPD PFAS PFDN4 PFDN5 PFKL PFKM PFKP PFN1 PGAM1 PGAM5 PGD PGK1 PGM1 PGM2 PGM3 PGP PGPEP1 PGRMC1 PHB1 PHB2 PHF6 PHGDH PHKA1 PHKB PHKG2 PHPT1 PI4KA PICALM PIGS PIGT PIH1D1 PIK3C2A PIK3R4 PIN1 PIP4K2C PITPNA PITPNB PITRM1 PKM PKP2 PKP3 PLAA PLCB3 PLCG1 PLEC PLEK2 PLIN2 PLIN3 PLOD1 PLOD3 PLPBP PLS1 PLS3 PLXNA1 PLXNB2 PMM2 PMPCA PMPCB PNN PNO1 PNP PNPLA4 PNPO PNPT1 POFUT1 POGLUT3 POLA1 POLA2 POLD2 POLE POLR1A POLR1B POLR1C POLR2A POLR2B POLR2C POLR2D POLR2G POLR2H PON2 POP7 POR PPA1 PPA2 PPCS PPFIA1 PPFIBP1 PPIA PPIE PPIF PPIH PPIL3 PPIP5K2 PPM1A PPM1F PPME1 PPP1CA PPP1CB PPP1CC PPP1R12A PPP1R7 PPP1R8 PPP2R1A PPP2R1B PPP2R2A PPP2R5D PPP3R1 PPP4C PPP4R1 PPP4R3A PPP6C PPP6R3 PPT1 PPWD1 PRCP PRDX2 PRDX3 PRDX4 PRDX5 PREB PRIM1 PRKAA1 PRKAB1 PRKAG1 PRKAR2A PRKCD PRKCSH PRKDC PRKRA PRMT1 PRMT3 PRMT5 PRP4K PRPF18 PRPF19 PRPF3 PRPF31 PRPF38B PRPF40A PRPF6 PRPF8 PRPS1 PRPS2 PRPSAP1 PRPSAP2 PRRC1 PRUNE1 PRXL2A PSAP PSAT1 PSIP1 PSMA1 PSMA2 PSMA3 PSMA4 PSMA5 PSMA6 PSMA7 PSMB3 PSMB5 PSMB6 PSMB7 PSMB8 PSMC1 PSMC2 PSMC3 PSMC4 PSMC5 PSMC6 PSMD1 PSMD10 PSMD11 PSMD12 PSMD13 PSMD14 PSMD2 PSMD3 PSMD4 PSMD5 PSMD6 PSMD7 PSME1 PSME2 PSME3 PSME4 PSMF1 PSMG1 PSPC1 PTBP1 PTCD1 PTCD3 PTER PTGES2 PTGES3 PTGR1 PTGR2 PTP4A1 PTP4A2 PTPA PTPMT1 PTPN1 PTPN11 PTPN23 PTPN6 PTRH2 PUDP PUF60 PUS1 PUS7 PWP1 PXN PYCR2 PYGB PYGL PYM1 QDPR QKI QNG1 QSOX2 RAB11A RAB18 RAB19 RAB1A RAB24 RAB27B RAB2A RAB31 RAB34 RAB35 RAB38 RAB3GAP1 RAB3GAP2 RAB5A RAB5B RAB5C RAB7A RABGAP1 RABGGTB RAC2 RACK1 RAD21 RAD23B RAD50 RAE1 RAI14 RALY RAN RANBP1 RANBP2 RANGAP1 RAP1B RAP1GDS1 RARS1 RARS2 RASA1 RAVER1 RBBP4 RBBP7 RBM14 RBM17 RBM25 RBM26 RBM28 RBM34 RBM39 RBM42 RBM7 RBM8A RCC1 RCL1 RCN1 RCN2 RDH10 RDH11 RDH14 RDX RECQL REEP5 RELCH RER1 RETSAT REXO2 RFC2 RFC3 RFC4 RFC5 RHOA RHOC RHOF RHOT2 RIC8A RICTOR RIF1 RIPK1 RMDN1 RMND1 RNASEH2B RNF20 RNF213 RNF40 RNGTT RNH1 RNPEP RNPS1 RO60 ROCK2 RPA1 RPA2 RPA3 RPAP3 RPL11 RPL12 RPL13 RPL13A RPL14 RPL15 RPL17 RPL18 RPL18A RPL19 RPL21 RPL23 RPL23A RPL24 RPL27A RPL28 RPL3 RPL30 RPL31 RPL32 RPL35 RPL35A RPL36 RPL38 RPL4 RPL5 RPL6 RPL7 RPL7A RPL7L1 RPL8 RPL9 RPLP2 RPN1 RPN2 RPP40 RPRD1A RPRD1B RPRD2 RPS13 RPS14 RPS15A RPS16 RPS18 RPS2 RPS20 RPS21 RPS23 RPS24 RPS27 RPS3 RPS3A RPS4X RPS6 RPS6KA3 RPS7 RPS8 RPS9 RRBP1 RRM1 RRM2 RRM2B RRP12 RRP1B RRP7A RSL1D1 RSL24D1 RSU1 RTCA RTCB RTN3 RTN4 RTN4IP1 RTRAF RUVBL1 RUVBL2 SAE1 SAMD9 SAMD9L SAMHD1 SAMM50 SAP18 SAR1A SART1 SART3 SBDS SCAF8 SCAMP1 SCARB2 SCFD1 SCFD2 SCO1 SCP2 SCPEP1 SCRN1 SCYL1 SCYL2 SDHA SDSL SEC23A SEC23B SEC23IP SEC24A SEC24B SEC24C SEC31A SEC61A1 SEC63 SEH1L SELENOT SEPHS1 SERBP1 SERPINB1 SERPINB13 SERPINB2 SERPINB3 SERPINB4 SERPINB5 SERPINB6 SERPINB8 SERPINH1 SET SETD3 SF1 SF3A1 SF3A3 SF3B1 SF3B2 SF3B3 SF3B4 SFN SFPQ SFXN1 SGF29 SH3GL1 SH3GLB1 SH3KBP1 SHMT1 SKIC2 SKIC3 SKIC8 SKP1 SLC16A3 SLC1A3 SLC1A5 SLC25A1 SLC25A10 SLC25A11 SLC25A12 SLC25A13 SLC25A15 SLC25A19 SLC25A22 SLC25A24 SLC25A3 SLC25A5 SLC25A6 SLC27A2 SLC29A1 SLC38A2 SLC3A2 SLC4A7 SLFN5 SLK SMARCAD1 SMARCB1 SMARCC1 SMARCC2 SMC1A SMC2 SMC4 SMCHD1 SMG1 SMG8 SMG9 SMPD4 SMS SMU1 SMYD5 SNAP23 SNCG SND1 SNRNP200 SNRNP27 SNRNP40 SNRNP70 SNRPA1 SNRPD1 SNRPD2 SNRPD3 SNRPE SNX3 SNX5 SNX6 SNX9 SOAT1 SOD1 SOD2 SON SORD SPAG9 SPC24 SPC25 SPG7 SPRY4 SPTAN1 SPTBN1 SPTBN2 SQOR SQSTM1 SRI SRP14 SRP19 SRP54 SRP68 SRP72 SRPK1 SRPK2 SRPRA SRPRB SRR SRRT SRSF1 SRSF3 SRSF5 SRSF9 SSB SSBP1 SSH3 SSR1 SSR4 SSRP1 SSU72 STAG2 STAM STAM2 STAT1 STAT3 STAT6 STAU1 STEAP4 STIP1 STK24 STMN1 STOM STOML2 STRAP STRN STT3A STUB1 STX12 STX17 STX18 STX4 STX5 STX7 STXBP2 SUCLA2 SUCLG2 SUGP2 SUGT1 SULT1A1 SUMF2 SUPT5H SUPT6H SUPV3L1 SURF1 SWAP70 SYMPK SYNCRIP SYNE2 SYPL1 TAB1 TAF15 TAF9 TAGLN TAGLN2 TALDO1 TANC1 TAP1 TAP2 TARDBP TARS1 TARS2 TASOR TATDN1 TBC1D13 TBC1D15 TBC1D2 TBC1D4 TBC1D9B TBCA TBCB TBCD TBCE TBK1 TBL3 TCEA1 TCERG1 TCP1 TCP11L1 TDRD12 TECR TEP1 TES TEX10 TFAM TFCP2 TFG TFRC TGM2 THADA THEM6 THOC2 THOC5 THOC6 THOP1 THUMPD1 THUMPD2 THUMPD3 TIMM17B TIMM50 TIPRL TJP1 TJP2 TKFC TKT TLE5 TLN1 TM9SF4 TMA16 TMED10 TMED2 TMED3 TMED4 TMED5 TMEM214 TMEM33 TMEM70 TMF1 TMOD3 TMPO TMX1 TMX2 TMX3 TNFAIP2 TNFAIP8 TNPO1 TNPO2 TNPO3 TNS3 TOMM40 TONSL TOP2A TOP2B TOR1A TOR1AIP1 TOR1B TP53I3 TP53RK TPD52L2 TPI1 TPM1 TPP2 TPR TPRKB TPT1 TRA2B TRABD TRAF2 TRAP1 TRAPPC3 TRAPPC4 TRAPPC6B TRIM28 TRIM4 TRIM56 TRIP10 TRIP11 TRIP12 TRIP13 TRIP6 TRMT10C TRMT11 TRMT1L TRMT6 TRMT61A TRNT1 TRRAP TSFM TSG101 TSLIG1 TSN TSNAX TSR1 TST TTC1 TTC4 TTK TTLL12 TTN TUBA1C TUBA4A TUBB TUBB3 TUBB6 TUBGCP2 TUBGCP3 TUFM TUT4 TWF1 TWF2 TXN TXNDC9 TXNL1 TXNRD1 U2AF2 U2SURP UACA UAP1 UBA1 UBA2 UBA3 UBA5 UBA6 UBAP2L UBE2C UBE2H UBE2K UBE2L3 UBE2V2 UBE2Z UBE3A UBE3C UBE4A UBE4B UBFD1 UBR2 UBR4 UBR5 UBTF UBXN1 UCHL1 UCHL3 UCK2 UFD1 UFL1 UFSP2 UGDH UGGT1 UGP2 UMPS UNC45A UPF1 UPF2 UQCC1 UQCC2 UQCR10 UQCRC2 URB2 UROD USO1 USP10 USP13 USP14 USP15 USP22 USP24 USP34 USP39 USP4 USP47 USP5 USP7 USP8 USP9X UTP14A UTP15 UTP4 UTRN VAC14 VAPA VAPB VARS1 VAT1 VAV2 VBP1 VCL VCP VDAC1 VDAC2 VDAC3 VIM VIRMA VKORC1L1 VPS16 VPS18 VPS26A VPS28 VPS29 VPS35 VPS35L VPS37B VPS45 VPS50 VRK1 VSNL1 VTA1 VWA8 WAPL WARS1 WARS2 WASHC3 WASHC4 WASHC5 WBP2 WDR1 WDR33 WDR43 WDR77 WDR82 XAB2 XPC XPNPEP1 XPNPEP3 XPO1 XPO4 XPO5 XPO7 XPOT XPR1 XRCC5 XRCC6 XRN1 XRN2 YARS2 YBEY YBX1 YKT6 YLPM1 YME1L1 YTHDC2 YWHAE YWHAH YWHAQ YWHAZ ZC3H15 ZCCHC8 ZFAND1 ZNF326 ZNRD2 ZW10 ZWILCH ZYX ZZEF1

Column: supp_gkt178_nar-00084-n-2013-File008.pdf-0-Unnamed_0
Caption: Supplementary Data
Genes (5): ACSS2 BLCAP DIDO1 FAM217B TGIF2

Column: supp_gkt178_nar-00084-n-2013-File008.pdf-2-Gene_name
Caption: Supplementary Data
Genes (16): ANKRD37 C1orf74 CCN2 CSRNP1 CXCL8 DUSP10 EDN1 ERLN FOSL1 GEM JUN PLCXD2 PRDM1 SGK1 TM4SF1 TNFAIP3

Column: supp_gkt178_nar-00084-n-2013-File008.pdf-3-SPHK1
Caption: Supplementary Data
Genes (31): ATAD3C BCL2A1 C1orf56 CLYBL CTU1 CXCL2 CXCL3 FAM43A FOXQ1 GNG11 GRHL3 GSTM2 HBEGF HSPA1L KCNH3 KLF4 KLF6 KRT16 PEX39 PMAIP1 POLL PPM1L PPP1R15A PTGER4 SATB1 SOX9 SRR SRRM5 TMCC3 TPM2 UFSP1

Column: supp_gkt178_nar-00084-n-2013-File008.pdf-4-Unnamed_0
Caption: Supplementary Data
Genes (33): ADAT3 ARHGAP30 ARL5B C14orf132 CDIN1 CDNF CFAP184 CLDN23 DNAI3 DRC10 E2F7 FAM131B FOXD1 IL17D LYPD6 MC1R MYL5 MYO5B NIPAL1 PKD2L2 POLR2J3 PTGIS RFLNB RPS6KA6 RTL1 SH2B2 STAG3 TM4SF19 TPPP YOD1 ZNF331 ZNF593 ZNF789

Column: supp_gkt178_nar-00084-n-2013-File008.pdf-5-TSC22D1
Caption: Supplementary Data
Genes (24): ADM BMF BMP7 CCDC71L DDIT4 DENND2D FBXO6 GADD45A H2AC20 HS3ST1 KRT17 MED26 NAPRT PLEKHF1 PRDM7 RAPGEF3 SLC52A1 TMEM116 XAGE1B XBP1 ZBTB43 ZNF771 ZNF846 ZNG1F
